Gene lists read by software from the paper's tables and supplementary files (Rummagene). Names were converted to human gene symbols, whatever the organism studied; row order is not kept.

Genes (18): COL11A1 CSMD3 FAM135B FLG LRP1B MUC16 PCDHAC2 PCDHGC5 RYR2 RYR3 SI SPTA1 SYNE1 TP53 TTN USH2A XIRP2 ZFHX4
Column: oncotarget-07-79629.nxml--Symbol
Caption: with the somatic mutations datasets from TCGA. The overall results were shown in Table **2**  The summary of top genes that are frequently mutated in patients with LUSCTTNabParts$TP53MUC16CSMD3RYR2LRP1BPCDHGC5PCDHAC2USH2AZFHX4SYNE1RYR3MLL2SPTA1FAM135BXIRP2COL11A1SIFLG

Paper: PMC5346741
